Paper: PMC7877913 (part 4 of 5)
Gene lists read by software from the paper's tables and supplementary files (Rummagene). Names were converted to human gene symbols, whatever the organism studied; row order is not kept.

Column: elife-59629-supp12.xlsx-CG_SOf_2SD-Gene_name_N50_CG_SOf_2SD_1846
Genes (1245): H2BC15 SSX5 CEP83 GNPTG CDC7 WT1 ZNF441 KRTAP5-4 SOX9 EIF1AX GPD1L SMS IDH1 MBD3 RAD21 LCN9 BBS4 PSMD4 PDLIM4 RIBC2 POFUT4 PRIM1 YAP1 MAPK8 MESP2 SLC47A1 KRTAP5-7 ZNF750 PELO ZNF354B AJUBA NPDC1 ITGA11 CDC50A PAQR7 KCNK16 FGF17 FBXO22 RB1 DUSP16 MAX VWA1 BRCA1 CAPZA2 RGR TSPYL1 LMX1B TCF12 DALRD3 MGA MCM7 FBXO8 RLIG1 FOXL2 TRIM37 TMEM196 CLEC7A PPP2R3B PSMF1 RBM11 PTPN1 VMA12 SMARCD1 ZNF491 KCNJ11 LDHAL6A NIPAL3 GH1 CAPZA1 LUZP1 AMIGO1 FAM133A CCAR1 CHRDL1 ITPRIP RBPJ AKAP5 BIN2 CAPZA3 OPRL1 KLF4 SUSD5 SMARCD2 ARHGAP35 TMEM144 KCNG4 IFT52 RBM46 CCR4 CEACAM21 RGS11 RPS9 ACVR2A SIX3 DIS3 IBA57 PMS1 ANKS3 NBN ECI1 NAPB KRTAP19-5 ZNRF3 TSPYL4 ANKRD36C NTNG2 OR6B2 NKAIN3 GFPT2 FKBP3 CDK12 GOLGA6D PPP1R3D PPP3CB EFNA5 AMIGO3 PKD2 B4GALT4 PKN2 ZDHHC23 PPID OFD1 AURKA PBRM1 RPAP3 U2SURP MYOG PHF20L1 EGR4 SLC25A20 DEFB112 ARID1A PRF1 BCOR NMNAT3 SRARP WDR45 MAPK1 TEF HOXB3 CDKN2AIP OLFML1 HMGB3 PIAS2 SPATA46 TIMP3 BPIFA2 BCL6 PRKAR1A S100A7A IL1RAPL1 SRM KRT82 ADRA1B BAP1 RPN2 TSSK6 HSPA2 CSNK2A1 CAPNS1 MMADHC GRPR WDR5 STAT5B RBM4B SCAMP3 STK11 N4BP2L2 CLDN2 ARID1B TMEM184C TSPAN18 RER1 ANP32E MSH6 FNTB IGFBP3 CLDN8 RNF8 ROPN1B TMEM37 H3-4 SLC16A3 RPF2 MEN1 ZNF292 TNFRSF11B DDX3Y MAD2L1 CREBBP EDDM3B RPLP0 KCNAB3 DRAM2 RCN1 HMX1 PLEKHG7 FIBIN CDC34 CCN6 TM4SF5 CCDC82 ZNF853 NEIL2 PSEN2 PHF10 CACNG2 FSHB DYRK1A GSTO2 CDC25A TLDC2 RIOK2 ZDHHC12 UBB GNE PIP MTG2 NSUN6 ASB16 KEAP1 HS6ST1 CCNE1 RBM10 ATPAF1 ENTREP2 PDCD10 SMUG1 MORC4 NT5C2 ZBED11 CFI FKTN POLG2 LRRTM2 TET2 SF3B1 SNAP29 PRSS8 MLH1 CCR7 G2E3 ACRBP EEF1D METAP2 PRKRA MSRA ZSCAN30 RRAD LVRN GJB4 RRAS SLC2A8 HYCC1 TRIM31 PCDHA9 U2AF1 SYT7 MTF2 MTCH1 CBX6 MAPK13 TIA1 NPVF TNFSF11 SFTPA1 FGFR1OP2 LRRC8A NUP35 IGSF21 SARNP CXXC4 CDK8 FBXW7 ECD BDKRB2 TARS1 CCDC190 SPOP GARIN1A DYNLT2 RHOA IFNA5 METTL14 SPATA17 CAMK1 OR2A5 VCF2 ZNF215 EED KCNC1 ST7L PSMB8 GPR108 PPM1D HAND2 FAM181B ACAP2 PMPCB ZBTB26 KDM6A LAPTM5 ARHGAP1 LHFPL6 GPN3 OR1L6 RAC1 ZFY ATG5 FEM1C CFAP36 PTGER1 OR1C1 ITGBL1 MYMK H2AC8 ING1 MRPS2 TNNT1 EPCAM NPRL2 CST9L OR4D1 FOXD4L3 CES5A TEX9 LIPM MMP14 FBXL14 ATP6V1C2 CACNB1 ZNF23 CELA2B ANKUB1 MS4A13 DEFB125 HNRNPA2B1 TAS2R42 GRM6 GLRX3 TMEM130 MSTO1 LAIR2 VPS53 MAPK9 ATP6V0D1 BPIFA1 BEND7 KMT2D PILRA IGFBP6 SNUPN PJVK CASP8 B4GALT6 CENPK C6orf58 SMAD2 SOX1 FOLR1 PHLDB3 SPTY2D1 TCF7L2 USP9X TBC1D24 RBM24 POT1 PRLHR PRKAR2B TUBB DLK2 KCNIP2 IGF1 NAA35 CHMP4B TMIGD2 OR8B12 EIF3M SUCNR1 HNRNPAB HOXB2 TMEM151B TSEN54 STIP1 LPGAT1 SPRED1 MLLT3 GPR157 RBM4 FREM1 ZNF558 MCU NPIPB13 ZBED5 MSANTD2 ZFAND1 SLC25A14 CST2 F3 IDH3B TPSD1 MAPK1IP1L CACUL1 FLVCR1 JAK2 CABP2 LRRC25 TPRA1 SLC71A2 NFYC AGBL3 KLHL23 KCNK12 IRGQ ZNF517 H4C13 DUSP21 MYCN SLC45A4 GSX2 ASCL1 TRADD PRKCI MATR3 FH CABP1 ORM1 PSIP1 RAD50 SSTR5 CEP135 TRDN BMPR2 ATG14 OLR1 TSPAN13 PNCK SPMIP7 PBX2 COLQ CTCF SEC22A SPDYA TERF2IP U2AF2 FEM1A NFE2L2 ARGLU1 DHCR7 CIAO3 YIPF2 LCE3D CIMIP1 HPCAL1 OTX2 HRAS BSDC1 SASS6 CFL2 ERI2 HOXA11 ZMYM5 UPK1A UPK3B GINM1 FGFR2 GPR152 H3C13 UGT2B17 CD58 FAM222B TRIM50 RASD1 STAG2 PRB3 MED17 NMU GIGYF2 ZDHHC21 CX3CR1 ACTL6A OR11H1 KBTBD11 CDKN1A USP7 TGFBR1 GPR135 RUNX1 FERRY3 GNA11 H2AC20 NRIP2 EIF2S1 FAM174B EIF2AK1 RAD51 TRAFD1 SKA1 SCRN3 POGLUT1 OR2A12 KLF1 PRAMEF9 CEP44 PAXBP1 CEP95 BTG1 BRCA2 LEFTY2 NF1 FOXD4L1 GPR26 ACP5 GNAS LCOR TCEA3 ERGIC1 RSPH14 ZDHHC16 EGFL7 MSX2 TSGA10 HUS1B ARMCX3 FOXP2 ZRSR2 OR3A3 FZD5 PHLDA1 TXNRD3 H2BC12 IL12B MPZL2 ERBB3 LIPN TMEM59L SMO PIH1D1 YES1 HEXB HCRTR1 RAB6B MTMR2 PPCS LTA SDHB PDS5B NEMP1 PARN CXXC1 KRT222 MRGPRX1 CCDC160 H2BC3 SLC52A3 RBBP7 INMT DNAJB14 ARID2 IK B3GALT1 EP300 SMC5 LCE2D SUZ12 LHFPL3 MTIF3 EGFR OR2C1 USP43 TCEAL4 CYLD NACC2 DGUOK NAPG RAPSN ARMC10 KCTD3 CSTL1 EMC3 RNLS NONO IFT57 OR11G2 MICU2 SOX21 PTPN2 BRMS1L AWAT2 ATM MSH2 LYSMD4 NQO1 PURA KLF2 ZDHHC19 KRT85 C1orf174 GNPTAB CITED2 KLHDC1 RFT1 SHPK PURB NXPE1 PPIE TWIST1 UPF3A HNRNPD NCF1 IRF3 IL36B HPCAL4 PPTC7 ACAT1 CELA2A SLC41A2 CYRIB OR5AK2 IDH2 FAM78A RSPO3 ERICH5 FAT1 RAB14 ZNF92 DLX1 SIN3A DDX3X NOVA1 MYD88 MPI TMEM74B ASXL2 ARSA IQCF3 RASSF8 ANKRD62 PTPN11 ASB7 OR6M1 SLC39A3 RNF32 SCAMP2 E2F5 LCLAT1 MTARC2 HMGB1 RECQL4 DLX4 HLA-DQA1 MTFR2 CASP10 SRSF12 NUCKS1 IL1A VENTX NEUROD2 ZNF418 ARL10 PSAPL1 EIPR1 CALCOCO2 STX2 ATF5 SENP6 PIMREG NOTCH2 TMEM79 EZH2 DEFB115 LAT RNF111 GMPR2 ZBTB18 ANGPTL3 EHD4 GLMN MRPS31 PIR BRIP1 NKX3-1 HOXD10 EPYC EIF2S3B PRSS48 TRIM23 SLC25A43 COQ2 RMDN1 SAMD14 BRD7 OR2B11 CLEC3B RNFT2 EME2 STARD4 RRAGB H4C7 GSDMB CTNND1 PLAAT2 RBM7 LHFPL5 PRSS38 COX4I2 TBL1XR1 OLA1 CDK2 SLC35B2 AMER1 ENO1 ZDHHC6 YLPM1 DHX16 HS3ST3A1 NF2 AXIN1 PRPF38B MVB12B MED6 RAET1E HOXC9 DEGS1 ZDHHC3 MSN VIPAS39 TTC34 PRKACG IWS1 PRMT1 RCCD1 PRR5 FGFR3 KLF6 PRTFDC1 ABHD5 TAS2R7 TACR1 ERBB2 DAGLB TBR1 HOXB5 OR10H2 RSRC2 DDIT4L SHTN1 UFSP2 BARD1 NCK2 MICU3 HLA-B ENG DUSP12 TWIST2 B4GALT1 OR4X2 CCND3 PTEN CCNG2 MYL4 H2BC9 GPRC5A IFT74 CYP27A1 LCN1 KDM5A CETP DICER1 TMEM150B TP53 HAUS3 RET SRSF2 PPP2R5A FAS JKAMP SNX8 LRPAP1 REEP2 MTRF1 PLEK2 ZSCAN31 IPMK FAM227B AZIN1 RNASE11 SMARCB1 LACTB2 TRPV4 FOXI1 H2AC12 EDIL3 RSPO4 SLC6A20 TCL1B FZD2 KCNN2 TIPRL MDM4 CCDC14 RCVRN NOTCH1 TAF1A HMBS FBP1 FBXO28 AKT1 PSMB10 FBXO44 DHRS4L2 CCNJL GJA8 DMAP1 TAF1 THBD RGS16 RBM45 SLC45A1 MPST KRTAP5-1 CDCA7L SPPL2C SSX7 DIPK1B MCMDC2 AZU1 TBP ROGDI ING3 SMAD4 GRHL1 UBTD1 HOXD3 RSF1 PRKAG1 PAN3 CMTR2 MSL1 UBC NXF1 SLC39A13 ASXL1 ISY1 CHEK1 ZNF691 CNTN6 ZNF135 GOLPH3 NCOR1 ASF1B CTSK IL12RB1 RFC5 CTNNB1 ZNF276 KRTAP1-5 MRPL58 TNNI3 KCNE4 NIF3L1 SDS SLC35E3 REL TRIB2 SDHD ZC3H13 AHCTF1 NOXO1 PINX1 CFAP300 SDC1 CLSPN CCDC137 SAV1 LUZP4 R3HDM4 PEX13 MANEA MTNR1A ABHD17A DEFB118 SGPP1 FBXO47 SLC9A3 EHD3 H2BC11 STC2 CLCN7 LPAR6 APOBEC3H LTB4R2 ZNF319 CNIH3 ZNF207 MYADM NUDT10 KRAS RNF6 ANGPTL2 TPPP CLDN9 KANSL1 MED12 PNISR RAB3D DCUN1D1 CDH1 MGAM ANKRD28 NEUROD6 HOMER2 METTL8 BIN1 SKOR2 RBBP5 XPO1 OR1F1 FADS3 CYB5R3 RNF20 KLF8 GP5 SETD2 CSNK2B TRIM48 OR10G8 LTB4R SLC35F6 SNX4 SLC1A7 DNMT3A CDKN1B PIK3R3 TNRC6B DMRT3 HOXD1 PPP2R1A HNRNPR AGFG1 SOWAHB POLB ATF6 PALS1 STAT2 TSC1 HOMER1 KRTAP5-10 KCNK3 KRTAP3-3 SLC2A1 EEF1AKMT2 HOXA4 TXNL1 USP17L13 LMAN1 ELOVL6 KCNJ5 SLC25A6 GABPB1 GAA NPTX2 NUP43 CDK5R2 GPALPP1 CDKN2A FLT3 TNFRSF14 RASA1 SFXN4 TBX19 ZNF32 TBXA2R FOXE1 PREPL PGM3 ERP29 CHST12 TRMT5 DYNLT5 SAMSN1 TROAP CALB2 OAF SERPINA4 LUC7L2 ZDHHC15 IRS2 CHEK2 PTCH1 CST8 USP28 DTNBP1 UBE2QL1 DAXX PCGF5 RDH11 CYP27B1 OGT CCNB1IP1 SLCO4A1 KDM5C DNAJB1 PPP1R42 EXT1 PLEKHF2 DPPA5 RGS19 H4C8 C2orf69 MRPS22 BZW1 KMT2C PIGL RARA CHRM4 PACSIN2 PCDHGA12 P2RX4 TIMMDC1 KDM4E RAB27B ALG9 ACRV1 ZNF503 CCDC6 HAPLN4 GPR31 TMEM217 CST1 ZKSCAN4 OR2A2 ZNF24 ZNF20 C3orf38 CRISPLD2 ZNF14 CHUK ZNF534 IL2RA UTY TMEM204 LUC7L3 BIRC3 MAN1A2 FOXG1 CWF19L1 SYNGR1 PLEKHA3 PRSS23 ZBED8L HSD17B7 USP45 MVB12A HLA-A FOXD4 NXN KCNK1 HOXC6 LRRC20 IST1 STPG3 ASAH1 GOLGA8B H2BC13 MIER3 CTH FDXACB1 KCNN4 FUCA1 ANKRD31 PIK3R1 H3C2 CALHM6 FUS TMEM101 SHQ1 CCNQ BCL2L10 RSL1D1 BRAF FAH SLC7A10 CDC23 OR1G1 RHOB DENND4C TRIM22 PLK2 PPP1R21 SPIC GLTP PPP6C ZNF711 RNF125 CD9 SLC6A18 ABHD18 RAF1 SMC1A CCDC112 KCTD15 MOSPD3 OR7A10 RCOR2 FAAP100 TMEM266 ESR1 SH2D1A TRIM64B CCT7 MAP2K4 GABRD TXLNA ZNRF4 RNF43 PIK3CA MSL2 PUS3 CASP12 KLRB1 BTN3A1 TGFBR2 TUBA1C APC HNRNPK KRTAP1-1 SAPCD2 METAP1 NXPH4 ACTR3B ZNF181 TXLNG VDAC1 ZNF136 LRRD1 TSPAN14 RSRC1 GMPR KLHL5 ZNF511 IRF1 CIBAR2 FOXA1 PEX14 NOCT KIT OTP RAD54B SLC5A2 STN1 MFAP3L CTAGE9 JAK1 EXOG C5AR2 LDHA VHL SLC18A3 UBP1 CCR8 PTAFR CRP ENTPD2 SPDYE4 PHF6 CHADL PLBD2 GJA3 TMTC3 TSHR DBX1 GALR3 H3-3A C1QC RUNX2 FGD4 ZNF629 CPPED1 NRAS GARIN5A TTC33 TAF5L RSPO1 APEX1 CDCP2 ID3 SCAF4 CHD1L CENPO THEMIS2 ZNF844 CSTPP1 TAS2R40 ABHD11 SOX18 KMO NAA15 H2AC21 OR2T34 GATA2 ZNF486 B2M RHEB POLR2C PNKP LBX1 UPF3B CDC73 AIMP1 POU3F1 TUBB2B SLC35F1 KRTAP10-12 TBX10 SFXN3 ST3GAL4 SMAD3 LHFPL4 BCL10 CCDC66 OR4C3 UCK2 MAP2K1 AKAP10 NDUFS1 USP14 HIBADH ATRX CNOT11 TREM2 MDM2 MCM6 RPL10 YTHDF3 CDKN2C CCDC159 CTDSPL2 RIT1 TRAF7 CTBS TMEM232 PRR23E SCART1 GPS2

Column: elife-59629-supp12.xlsx-CG_SOf_2SD-Gene_name_N500_CG_SOf_2SD_86
Genes (52): AKT1 NFE2L2 ASXL1 RBM10 GNAS APC ARID2 AMER1 FGFR2 EGFR NF2 HRAS ATM PBRM1 JAK2 NRAS CTNNB1 AXIN1 KDM6A IDH1 TET2 TP53 VHL FBXW7 ERBB3 KRAS PIK3CA NF1 RB1 KMT2C FGFR3 ATRX SMAD4 ERBB2 STAG2 PTPN11 ESR1 PCDHA9 BAP1 ARID1A PCDHA11 KMT2D BRAF CDH1 KIT FLT3 SETD2 SF3B1 CDKN2A KCNJ5 MED12 PTEN

Column: elife-59629-supp1.xlsx-CG_SO2SD_rMSN_3_00-VOG_list_58_out_of_125
Caption: used in the present study correctly assigned the known, ‘gold standard’ TSGs and OGs (**Supplementary file 1**)  Comparison of the lists of genes in datasets CG_SSI2SD_rNSM > 0.125 and CG_SO2SD_rMSN > 3.00 with the lists of cancer genes identified by others (VOG, Vogelstein et al., 2013; TAM, Tamborero et al., 2013; LAW, Lawrence et al., 2014; ABB, Abbott et al., 2015; TOR, Torrente et al., 2016; ZHO, Zhou et al., 2017; MAR, Martincorena et al., 2017; BAI, Bailey et al., 2018; SON, Sondka et al., 2018; ZHA, Zhao et al., 2019a).Transcripts of OGs (oncogenes) and TSGs (tumor suppressor genes) of the cancer gene list of Vogelstein et al., 2013 are highlighted by brick red and blue backgrounds, respectively. Transcripts of CGC genes (SON, Sondka et al., 2018) that do not correspond to OGs or TSGs of the cancer gene list of Vogelstein et al., 2013 are highlighted by yellow background. Novel positively or negatively selected cancer genes validated in the present work are highlighted in dark green background
Genes (58): HNF1A ERBB2 RET BRCA2 SPOP EGFR MYD88 GNAS FGFR3 U2AF1 MED12 KRAS CEBPA JAK1 RUNX1 CTNNB1 MAP2K1 PTPN11 SMAD4 JAK2 ACVR1B KIT ATM EZH2 SF3B1 TP53 NRAS GNAQ NOTCH2 EP300 DNMT3A GNA11 GATA2 ALK TSHR SMO SMARCA4 TRAF7 PPP2R1A BRCA1 FOXL2 HRAS FLT3 KDM5C IDH2 H3C2 CDC73 MPL IDH1 AKT1 H3-3A FBXW7 KLF4 SRSF2 PIK3CA FGFR2 BRAF NFE2L2

Column: elife-59629-supp1.xlsx-CG_SO2SD_rMSN_3_00-TAM_list_69_out_of_291
Genes (69): TAF1 FOXA1 NONO TGFBR2 AKT1 GNAS NFE2L2 BRCA1 FGFR2 LUM RAD21 BRCA2 EGFR PLCG1 RHOA ZFP36L2 SPOP DNMT3A EP300 RAC1 DICER1 BRAF HRAS TCF12 U2AF1 CDC73 IDH1 SUZ12 MTOR SMARCA4 KEAP1 KIT FGFR3 FBXW7 KRAS CEBPA FBXO11 TBX3 EZH2 CHEK2 MED12 ERBB2 PIK3CB CTNNB1 SMC1A IRS2 ZNF844 ADAM10 AXIN2 PIK3CA IDH2 ESR1 ACVR1B ATR RUNX1 NRAS SF3B1 JAK2 ATM BARD1 TP53 PTPN11 KDM5C HGF TBL1XR1 SMAD4 PPP2R1A FLT3 MAX

Column: elife-59629-supp1.xlsx-CG_SO2SD_rMSN_3_00-LAW_list_60_out_224
Genes (60): IDH2 KDM5C IDH1 SMC1A FGFR3 SPOP KRAS SMAD4 PPP2R1A ACVR1B MTOR EZH2 BRAF KEAP1 CTNNB1 EGFR ALK FBXW7 NFE2L2 CD79B RAC1 FGFR2 H3C2 TRIM23 AKT1 EP300 BRCA1 SF3B1 FOXA1 ERBB2 U2AF1 HRAS TP53 ERBB3 DDX3X RUNX1 TBX3 MED12 TBL1XR1 RIT1 NRAS TGFBR2 POLE CEBPA RHOA PPP6C AXIN2 RAD21 SMARCA4 PTPN11 DNMT3A MYCN KIT XPO1 MAP2K1 ATM MYD88 FLT3 PIK3CA DIS3

Column: elife-59629-supp1.xlsx-CG_SO2SD_rMSN_3_00-ABB_list_193_out_of_9488
Genes (193): HOMEZ PIK3CB CHEK1 BRIP1 FLT3 PPP6C TAF1 REL MAP7D1 EP300 PIK3R3 DDX17 TP53 ERBB3 IRS2 KLHL7 PLCG1 CEBPA PHACTR4 MAX PKN2 EED PIK3CA THOC2 NAA35 IDH1 ETV1 U2SURP AXL SPATA31G1 KDM5A GNA11 ETV6 SUPT16H DENND4C CDC73 TGFBR1 TRIM23 KRAS GNAQ NONO GTF2E1 CDC23 YES1 TCF12 RSL1D1 SMARCA4 MTOR SLC3A2 RBM25 RIT1 XPO1 MTF2 NT5C2 FGFR2 DLAT POLE AKT1 CDKAL1 TRDN CD79B AIM2 TRAF7 ATM USP8 DIS3 GALNTL5 CUL3 LRRD1 ESR1 MPL ITGBL1 MARCHF7 IDH2 ERRFI1 HNRNPK ACVR1B PARN HNF1A ADAM10 ERBB4 H3C2 FGFR3 CPSF6 EXOC1 XRN1 PPP2R1A ERBB2 TTK CAPN7 NOTCH2 KAT8 RAC1 MYC CTNNB1 ATR BRCA1 RARA PSPC1 SMAD4 HRAS DDX4 POLG2 YAP1 RHOA GPSM2 CASD1 XRCC6 TRAFD1 JAK2 DDX3X EGFR BIRC2 RECQL4 MED12 PLEKHS1 TXLNA SUZ12 OGT MAP2K1 MDM2 SMC1A RIOK3 SUFU RUNX1 SF3B1 KEAP1 MYCN RNF19A ZFP36L2 DICER1 EZH2 NMT2 TGFBR2 MAPK1 FBXW7 NFE2L2 PDS5A TNPO1 AFP SAG NRAS FASTKD4 ROCK2 TUBD1 KIT U2AF1 RAD50 STAT5B TBL1XR1 ATAD2 U2AF2 SLC27A3 N4BP2L2 RAD21 PIAS2 GNAS CCND2 C14orf39 COBLL1 CHEK2 SBNO1 EIF1AX SHQ1 GNE SRSF2 JAK1 BIRC3 COIL MIS18BP1 PRKCI RAF1 TMEM161B SEC63 ANO10 BRAF PIK3C2G HNRNPA2B1 CPEB2 G3BP2 SMAD3 TJAP1 CLOCK FBXO11 CDK8 KDM5C PTPN11 SPOP BRCA2 ERLEC1 DNMT3A PREPL MANEA

Column: elife-59629-supp1.xlsx-CG_SO2SD_rMSN_3_00-TOR_list_12_out_of_210
Genes (12): ATR RAD50 POT1 TROAP ATAD2 RIT1 EZH2 TTK SMARCA4 MRE11 MTF2 AIM2

Column: elife-59629-supp1.xlsx-CG_SO2SD_rMSN_3_00-ZHO_list_49_out_of_365
Genes (49): TP53 KPNA5 HDX TJAP1 SF3B1 CPSF6 ATM PKN2 PMS1 ATAD2 EXOC1 FASTKD4 LRRD1 SMAD4 ACVR1B IDH2 NAA35 IDH1 POT1 ERBB3 UPF3B TAF1 FGFR2 RBM25 RHOA DDX4 CEP135 G3BP2 GPSM2 PSPC1 CTNNB1 DDX3X NFE2L2 BRAF NONO MTOR LUZP4 SLITRK6 NDUFS1 XRN1 SMC1A CEP290 MAX KRAS SPOP PIK3CA TMTC3 FBXW7 TCHP

Column: elife-59629-supp1.xlsx-CG_SO2SD_rMSN_3_00-MAR_list_54_out_of_221
Genes (54): CEBPA TCF12 FGFR3 KDM5C AKT1 MYC SMAD4 ERBB2 TGFBR2 MTOR DDX3X SMC1A KRAS EGFR HRAS RUNX1 TBX3 NFE2L2 ERBB4 SMARCA4 H3C2 KEAP1 JAK1 MAX CUL3 TP53 ATM FBXW7 EZH2 PIK3CA EP300 EIF1AX RHOA IDH2 IDH1 ACVR1B PPP6C KIT U2AF1 DNMT3A NRAS ERBB3 PTPN11 ZFP36L2 FLT3 RAC1 BRCA1 BRAF PPP2R1A CTNNB1 FOXA1 MAP2K1 FGFR2 SPOP

Column: elife-59629-supp1.xlsx-CG_SO2SD_rMSN_3_00-BAI_list_86_out_of_299
Genes (86): DDX3X PTPN11 MYC TGFBR2 RARA FGFR2 MED12 TCF12 RET CD79B CUL3 GNAS RAC1 ERBB4 SMAD4 ERBB2 RAD21 MAP2K1 PIK3CA RUNX1 EP300 AXIN2 GNAQ PPP2R1A XPO1 DICER1 ERBB3 ZFP36L2 MAX POLE KIT EGFR ALK ATM MAPK1 KEAP1 DNMT3A CTNNB1 HRAS ACVR1B IDH1 TBL1XR1 ATR IDH2 GNA11 RAF1 RIT1 PMS1 U2AF1 H3-3A SMC1A AKT1 FGFR3 BRAF SRSF2 KDM5C TAF1 ESR1 PLCG1 JAK2 PIK3CB FOXA1 SPOP CEBPA KRAS SMARCA4 SF3B1 MYD88 FBXW7 TP53 BRCA1 FLT3 BRCA2 MTOR PPP6C RHOA NFE2L2 MYCN JAK1 TBX3 EZH2 NOTCH2 HGF NRAS CHEK2 EIF1AX

Column: elife-59629-supp1.xlsx-CG_SO2SD_rMSN_3_00-SON_list_120_out_of_723
Genes (119): EZH2 CTNNB1 ALK IDH1 EED PPP6C NONO RARA ETV6 BIRC3 TP53 MAP2K1 DDX3X TBX3 KDM5A AXIN2 JAK1 ERBB3 MDM2 NBN ESR1 GNAQ SOX2 SMO SMARCA4 FGFR3 MPL KEAP1 MDM4 NRAS SUFU SRSF2 CDC73 RUNX1 BRAF HNRNPA2B1 DICER1 NFE2L2 IDH2 PTPN11 GNA11 TCF12 FLT3 POLE ATR HRAS AKT1 TSHR H3-3A MYC CCNE1 BRCA2 KCNJ5 FOXL2 SMAD4 FH SUZ12 CCND2 SMC1A NT5C2 HNF1A MYD88 TRAF7 REL CEBPA STAT5B PLCG1 DNMT3A BARD1 MTOR KLF4 FBXO11 PPP2R1A TGFBR2 RECQL4 POT1 KIT CUL3 PIK3CA USP8 CD79B ETV1 GNAS EIF1AX MAX MYCN RHOA CHEK2 SF3B1 NOTCH2 FBXW7 ERBB4 FOXA1 RET RAC1 SPOP GATA2 H3C2 EP300 XPO1 MED12 ERBB2 TBL1XR1 FGFR2 MAPK1 JAK2 SMAD3 KDM5C ATM U2AF1 BCL6 KRAS RAF1 BRIP1 EGFR PMS1 PIK3CB BRCA1 RAD21

Column: elife-59629-supp1.xlsx-CG_SSI2SD_rNSM_0_125-VOG_list_58_out_of_125
Genes (58): JAK1 DAXX HNF1A TET2 BAP1 BCOR APC RUNX1 BRCA2 SMARCB1 SETD2 STK11 NOTCH2 MSH2 MLH1 ARID1A PIK3R1 SMAD2 NF1 CDH1 WT1 RNF43 ATM PHF6 PTCH1 EP300 NCOR1 ASXL1 RB1 CYLD MSH6 BRCA1 PBRM1 KDM5C NF2 NOTCH1 STAG2 VHL B2M TSC1 ATRX ARID1B SMAD4 AXIN1 FBXW7 PTEN CDC73 CEBPA CREBBP ARID2 SOX9 KDM6A CDKN2A ACVR1B TP53 CASP8 MEN1 SMARCA4

Column: elife-59629-supp1.xlsx-CG_SSI2SD_rNSM_0_125-TAM_list_65_out_of_291
Genes (65): SETD2 RASA1 ATRX SMARCA4 PHF6 NCOR1 AXIN2 ARHGAP35 BRCA1 CRTC1 BAP1 CDKN1A ARID2 BRCA2 CDKN1B VHL CDK12 NF1 ACVR1B MAX APC WT1 CDH1 TET2 BCOR NOTCH1 ATM CTNND1 CDC73 CCAR1 SIN3A EP300 KDM5C PIK3R1 SMAD4 CDKN2A PBRM1 TCF7L2 B2M CASP8 HLA-A TGIF1 STAG2 STK11 ZFP36L2 PTEN CEBPA TGFBR2 RUNX1 CTCF ASXL1 MAP2K4 FBXW7 RAD21 KDM6A HLA-B RB1 RPL22 SMAD2 CYLD HMGXB4 RNF43 TP53 PRKAR1A ARID1A

Column: elife-59629-supp1.xlsx-CG_SSI2SD_rNSM_0_125-LAW_list_64_out_of_224
Genes (64): CEBPA CREBBP SMAD2 TSC1 STAG2 SETD2 GNPTAB TP53 TET2 TCF7L2 PPP6C PTEN RASA1 RAD21 PIK3R1 VHL BCOR CDKN1B ARID1A CDKN2A CASP8 PHF6 CDK12 BAP1 NOTCH1 HLA-B RB1 ATM ASXL1 B2M MAP2K4 TGFBR2 STK11 APC WT1 EP300 SMARCB1 BRCA1 CDKN1A SMARCA4 KDM6A ACVR1B ZNF750 QKI ARHGAP35 SMAD4 PBRM1 RBM10 NF1 CDH1 RUNX1 FBXW7 CCDC6 MORC4 AXIN2 FAT1 KDM5C NCOR1 CTCF HLA-A ADNP ING1 PPM1D MGA

Column: elife-59629-supp1.xlsx-CG_SSI2SD_rNSM_0_125-ABB_list_280_out_of_9488
Genes (280): TRIM37 TBC1D10C CDC14A SLC35F1 AAAS CREBBP ADNP ATRX TRDN COBLL1 ATM PTEN MTMR2 QKI SENP6 RBPJ ARID1B CCT3 TNRC6B CTCF KMT2D RFX5 ATF7IP MIS18BP1 RAD54B STAMBPL1 BMPR2 ADD3 MGAM ASXL2 COIL EDIL3 CDKN1B FBXW7 ASXL1 NF2 SMC5 ZDHHC8 ZC3H18 FUBP3 SEC63 MCM6 CTLA4 NCOR1 CEP95 XPOT DUSP16 CAPN7 FOXP1 WAC BRCA2 SAMSN1 MORC4 HPS6 TNPO1 NAA15 LMAN1 RPL22 RNF111 CCAR1 KBTBD4 CPEB2 MGA ACVR2A GIGYF2 USP9X VPS53 FCHO2 ACAP2 BAIAP2L1 ZFP36L2 ZNF563 TTLL10 OPTN NUB1 AP2A2 XRN1 DLAT AKAP7 USP45 SPRED1 JAK1 EIF2AK1 CSNK2A1 CLCN3 ERRFI1 UBR5 AHCTF1 TM9SF3 OFD1 TEX11 CLSPN AXIN1 PHTF1 RBBP5 MBD6 TCF7L2 HNF1A SLC35F5 COLQ RARS1 CHUK DOCK3 STAU2 LUZP1 SMAD4 C14orf39 G2E3 TSC1 CCDC14 LRRFIP2 FXR2 STAG2 ATP11B ARID2 PTCH1 MEN1 AGBL3 PHF2 RSRC2 PKD2 SMC6 CCND3 HYCC1 SETD2 ANO10 TMPO SLC27A3 CCDC66 MAX TET2 IWS1 HNRNPL STIP1 LUC7L2 SIN3A TCERG1 CHRDL1 CDH1 BRCA1 CTNND1 PRKAR1A B2M PPP6C RTKN2 BCORL1 ACTL6B DAZAP1 TGFBR1 CEBPA PLEKHA6 STK11 BAP1 TEAD2 KDM5C PALS1 RBM6 CCDC6 BCOR FAS GNPTAB SLC3A2 CCDC73 STAT2 FAR2 CDK8 WDR47 MFRP ARHGAP35 CDK12 KDM6A SMARCD2 EPB41L5 BIN2 PBRM1 HLA-A MSH2 ATG14 PTPN2 MTF2 SPATA31G1 HELLS IFT57 RUFY2 PRMT3 RSF1 DYRK1A MAN1A2 HMGXB4 ACBD3 EP300 ZC3H13 DYNC1LI1 RASA1 MAP2K4 CASP8 YLPM1 TP53 KDM5A PDS5B NIPBL ARID1A CRTC1 APPL1 STAT5B FGD4 SCAF4 DDX17 FAT1 ZNRF3 TGFBR2 PHF6 RNF43 SLC16A1 IL1RAPL1 RBM10 PNISR NOTCH2 RNF103 SLC23A2 DNAJC2 SMARCD1 NXF1 CFI SASS6 ZNF292 BIRC3 SMAD2 ICA1 TTK UGT2B17 APC NF1 USP7 CDC73 TSGA10 SMARCA4 ESRP1 KMT2C PAN3 ATF6 CCR7 CHEK1 ATAD2 ZMYM3 PIK3R1 CERK WNT16 PPM1D DNAJC11 SBNO1 PHACTR4 TCEA3 CDKN2A AIM2 RAD21 ANTXR2 RAD50 BRD7 MAP7D1 MSH6 WRAP53 SAFB2 AMER1 RBM27 CLOCK BCL9L RUNX1 SMAP1 ROCK2 DHX16 SOX9 PIK3R3 ACVR1B KLF3 NOTCH1 RB1 FXR1 LARP4B XYLT2

Column: elife-59629-supp1.xlsx-CG_SSI2SD_rNSM_0_125-TOR_list_16_out_of_210
Genes (16): AIM2 HMMR MCM7 ZNF292 MRE11 ATF7IP MCM6 BCOR SMARCA4 RAD50 ATAD2 CDC7 MTF2 TTK CSNK2A1 MSH6

Column: elife-59629-supp1.xlsx-CG_SSI2SD_rNSM_0_125-ZHO_list_33_out_of_365
Genes (33): TCHP USP28 ACVR1B ZC3H13 FBXW7 ACVR2A ATAD2 CASP8 CEP290 XRN1 ATM PMS1 PBRM1 TP53 ATRX PLEKHA6 RB1 MAX PHTF1 SETD2 TSGA10 MORC4 CSNK2A1 CDK12 BAP1 CEP135 PIK3R1 SMAD4 CTNND1 PTEN VHL UPF3B SMC5

Column: elife-59629-supp1.xlsx-CG_SSI2SD_rNSM_0_125-MAR_list_88_out_of_221
Genes (88): TGFBR2 CASP8 KDM6A CDKN1A ASXL1 ASXL2 WT1 TP53 TET2 ZFP36L2 FBXW7 BAP1 PTEN STK11 STAG2 CTCF ZNRF3 SOX9 SMARCA4 TSC1 TCF7L2 ZMYM3 SETD2 VHL NIPBL ARID1A MGA ACVR2A CDK12 ARID1B ATRX DAZAP1 CEBPA CREBBP CDH1 ARHGAP35 SMAD4 KMT2D PPP6C AMER1 YLPM1 ARID2 PPM1D MAX NOTCH1 PRKAR1A SMAD2 PHF6 MEN1 RUNX1 UPF3A BRCA1 BRD7 PBRM1 KMT2C TGIF1 B2M EP300 APC ZNF750 JAK1 PIK3R1 PRRT2 CDKN2A CDKN1B NF1 MSH2 BMPR2 BCOR RB1 HLA-A FOXP1 KDM5C RPL22 HLA-B RASA1 USP28 RBM10 ACVR1B NF2 MBD6 FAT1 ATM MLH1 RNF43 AXIN1 MAP2K4 NCOR1

Column: elife-59629-supp1.xlsx-CG_SSI2SD_rNSM_0_125-BAI_list_96_out_of_299
Genes (96): SMARCB1 KMT2D MSH3 NF2 NOTCH2 RBM10 SOX9 AXIN1 PMS1 PRKAR1A MEN1 PPP6C CYLD RAD21 TET2 ATRX CTNND1 FAT1 AXIN2 CEBPA ARID1A ACVR2A TGIF1 SMAD2 ZNF750 TCF7L2 DAZAP1 RUNX1 STAG2 CDH1 ZFP36L2 NIPBL MAP2K4 PPM1D PTEN BRCA2 PDS5B CDKN1B TP53 SMAD4 KMT2C RASA1 PTCH1 MAX BAP1 ASXL2 MSH2 ATM B2M MSH6 PBRM1 KDM5C ZMYM3 HLA-A TSC1 PHF6 ASXL1 HLA-B BRD7 CTCF CDKN1A CREBBP ACVR1B SCAF4 CASP8 RPL22 SMARCA4 NF1 VHL SETD2 NOTCH1 CDKN2A RNF111 ATF7IP USP9X RB1 FBXW7 SIN3A MGA MLH1 CDK12 STK11 JAK1 ARHGAP35 KDM6A NCOR1 APC BRCA1 AMER1 PIK3R1 ARID2 TGFBR2 BCOR EP300 RNF43 WT1

Column: elife-59629-supp1.xlsx-CG_SSI2SD_rNSM_0_125-SON_list_101_out_of_723
Genes (101): PIK3R1 STAT5B MAP2K4 HNF1A CCR7 CRTC1 FBXW7 NBN FAT1 STK11 SMAD2 BRCA1 DAXX AXIN2 MSH6 SMARCA4 EP300 UBR5 CD79A SMARCD1 TP53 PTCH1 AMER1 BCOR HLA-A NF2 FAS PPP6C MLH1 TCF7L2 STAG2 SMARCB1 BAP1 PBRM1 CDK12 BCL9L ATM QKI TSC1 BIRC3 CDKN2A CTNND1 RPL22 RUNX1 FOXP1 CYLD APC KDM5C CEBPA LARP4B ASXL2 RBM10 RNF43 KMT2D PPM1D MSH2 SETD2 ZRSR2 B2M RB1 CDKN1B RAD21 NOTCH2 ARID1B TET2 CCND3 NCOR1 CDKN1A MAX PHF6 CASP8 ARID1A CTCF KDM5A KMT2C PTEN CREBBP CCDC6 ZNRF3 KDM6A PMS1 PRKAR1A CDH1 BCORL1 ZMYM3 ATRX CDC73 AXIN1 WT1 TGFBR2 ARID2 ACVR2A ASXL1 VHL CCR4 NF1 NOTCH1 JAK1 MEN1 SMAD4 BRCA2

Column: elife-59629-supp1.xlsx-CG_SSI2SD_rNSM_0_125-ZHA_list_10_out_of_159
Genes (10): DDX17 XYLT2 CDKN1A ZNF750 MGA SIN3A FAT1 SBNO1 RASA1 CSNK2A1

Column: elife-59629-supp30.xlsx-CG_SOf-CG_SSIf-in_both_lists
Caption: PG_SSIr3_1SD show more than 90% identity in the case of the relevant SO/SSI pairs (**Supplementary file 30**)  Comparison of the results of SO (Substitution Only) and SSI (Substitutions and Subtle Indel) analyses
Genes (617): ACRBP TBX3 TET2 SLC16A3 CHEK1 KCNK1 FOXI1 ARID1B SERPINA5 ETV6 NTRK2 ANKRD36C GNE PPM1D XRN1 STAT2 LCOR SENP6 POT1 OR4D1 SLC26A6 PBRM1 ANKS3 SPRED1 IL12RB1 SUFU NOTCH1 MIDEAS TJAP1 FLT3 KCNC1 SLC45A4 HOXD3 GPR152 HS3ST3A1 OR2C1 NOTCH2 PRF1 MSH6 DHX16 BIN1 CHRM4 TGFBR2 CDCP2 OGT MPL NAA35 GJA3 OR10H1 OR1F1 EIF1AX LHFPL5 CTCF DMRT3 PCDHGB1 SLC2A1 CX3CR1 EZH2 FAS HNRNPR OR1G1 CBX6 FAM222B SPTY2D1 RECQL4 ZBTB26 ENTPD2 CUL3 GRM6 NT5C2 MDM4 STK11 TROAP LUZP4 KDM6A RBM4 OR10H2 METTL25 MTF2 CIAO3 LMAN1 NMUR2 MYCN SLC2A8 NEUROD6 U2AF1 FGFR2 PNISR KLHL5 ZNF629 MTMR2 KLF4 TP73 USP45 ARID1A SMO LRRC8A TCF12 GAA MMP13 UPF3B HRAS FBXO11 AFP LRRD1 CACNB1 CHD1L NPTX2 ZNF730 SLC20A2 AURKA ENPP4 KLK15 ANGPTL2 TAS2R41 SIN3A ERBB2 HOXB3 FAT1 LRRTM2 RNF6 CLCN7 PREPL SPOP HLA-B SLC46A2 RAD50 DHCR7 SOX2 IWS1 SOWAHB PLK2 FH ATM XPO1 PIK3R1 CDH1 ZNF92 STAT5B ZNF813 ITPRIP PIK3C2G DYRK1A FZD2 SLC7A10 ACKR3 MRGPRX1 SLC45A1 ACTA1 CHUK MAP2K4 MLH1 ERBB3 NONO ERBB4 CCNE1 MYC GP1BA UPF3A SUSD5 RASA1 MANEA PRR5 B2M ATRX OR9A4 SOX9 BRD7 ZNF135 OR10G8 TUBD1 BRAF RET MTOR DDO SLC5A2 SSX5 TCHP SLC6A20 JAK2 TMEM161B CALB2 AQP7 KRTAP5-4 OR4X2 NF2 PHACTR2 BARD1 CYP39A1 RUNX2 PIK3R3 TSSK6 HOXD10 EHD3 KMT2C NFE2L2 OR11G2 CDC7 AMER1 PRB3 PDS5B FEM1A MSL2 GNAQ CCR7 CCDC116 KCTD3 CXXC1 TRDN KCNN4 PSEN2 ARID2 SLC12A7 CASP8 MYD88 SERPINA4 CEP95 CCDC66 ZFP2 PRAMEF2 DDX17 CHEK2 CDKN1B TGIF2LX YES1 TRAFD1 STAM2 PCDHGA3 BCOR ZBTB18 OR2A2 ST3GAL1 CACNG2 NRROS CDC73 CDK8 AMIGO3 KLHL23 UBC CDKN1A DUSP16 CDKAL1 WT1 H3C2 HNRNPA2B1 CEP83 YTHDF3 ZNF517 LHFPL3 TAF1 SOX1 ZNF844 TSHR CCNJL FGFR3 CYP27A1 APC CTNND1 KCNJ5 SMAD4 RSL1D1 PLBD2 TBX10 CDCA7L PLCG1 SASS6 TRPV4 HNRNPK USP28 TBC1D24 TRIM23 ZNF319 CCDC82 ZNRF4 PARN ZNF14 AP1B1 OR5AK2 GATA2 H3-3A TMTC3 HSD3B1 BRCA1 ZRSR2 OR2T34 FOXL2 RPS6KL1 TBR1 DAXX RAD21 IDH3B BIRC3 AP1M1 IRGQ N4BP2L2 CTNNB1 TGFBR1 AKT1 GNA11 ZFP36L2 ACVR1B RIT1 GIGYF2 ENG EXOC1 RBM45 EIF2AK1 OPRL1 AGBL3 PCDHGA12 ZNF711 NPEPPS MGA RBM25 LMX1B KCNJ11 RAF1 SCAF4 KANSL1 TRAF7 CREBBP G2E3 MARCHF7 PRKAR1B TREML2 NXPE1 KMO EED TACR1 KCNG4 PACSIN2 HCRTR1 NXN PTCH1 OR6C65 ESR1 SUZ12 BRCA2 PLEKHS1 G3BP2 PIAS2 PRSS38 KRT85 PTEN USP43 KDM5A EGFR PRLHR MDM2 CCND3 SLC18A3 MATR3 RBPJ KRT15 PKN2 GJA8 GPR26 KDM5C EME2 JAK1 PHF6 MCMDC2 DICER1 PPP2R1A DNAJC11 IRF2BPL IRS2 SPMIP7 GP5 IRF3 TMEM266 HOXA11 RTN4RL1 BTN3A1 PDS5A TRIM22 NBN FCN2 GFPT2 MICU3 TBXA2R ASMTL BTBD17 RAC1 CES5A RNF111 GJB4 OTX2 CETP RHOA FGF3 VWC2L ADRA1B KLHL7 EGR4 ARID5A PRKACG PRR5-ARHGAP8 STAG2 SMAD2 MAPK13 ERLEC1 HLA-A U2AF2 ALK MESP2 BPI SLC25A6 TRIB2 PIK3CB SYT7 NPIPB13 NCK2 TMEM130 STC2 PPP6C SLC47A1 OR4C3 FOXG1 EEF1D ACVR2A BARHL2 MAP2K1 MAN1A2 USP8 PIK3CA RSPH14 OR2B11 VHL NAA15 SLCO4A1 SF3B1 YAP1 KCNN2 SLC6A18 IDH2 KEAP1 SMC1A RNF43 PGC GNAS SMC5 SPATA17 PCDHA11 SAG KMT2D CNTN6 NTNG2 MMP14 EXT1 DDX3X HSPA2 NF1 OR8B12 SRSF2 FOXA1 NOTCH4 TRIM50 FOXD4 CDKN2A RUNX1 DAGLB IDH1 WAC FUS CFHR3 BDKRB2 EHD4 ZNF503 BAP1 RPN2 REL OR10G7 RIOK2 GPSM2 CHST12 SMARCD2 SKOR2 MSH2 NOVA1 SLC41A1 ZNF292 SHQ1 NDUFS1 SMARCB1 ETV1 RSF1 KIT GABRD DNHD1 MEN1 ZC3H13 CRP LUC7L2 ABHD17A ARHGAP11A NFE2L1 ZNF750 KCNQ1 NRAS DNMT3A PMS1 C5AR2 SMAD3 SLC34A2 RBM10 TP53 OFD1 NSUN6 POLG2 RBBP5 OR2A5 KRAS ATR KPNA5 THBD ZNF276 GTF2E1 CFI LRRC52 MAPK1 AXIN1 MSN OR6M1 B3GALT1 ABCG8 SMARCA4 RB1 ING1 RARA CDK12 SLC1A7 SLC9A3 IFT57 ITGA11 KRT82 GSDME TXLNA BCL6 GPR31 CTSG FOXP2 ARHGAP35 PTPN11 GPR108 SNX8 PNCK TBP TBX19 DENND4C SEC14L4 BRIP1 RAD54B TRIM48 CEP135 CD79B TSC1 PSPC1 FUT1 MED12 GRPR EP300 MLLT3 RBM46 FAM227B MFAP3L HAPLN4 CSNK2A1 YLPM1 ASXL1 NGFR TMEM79 FAAP100 KCNK3 PRKCI TBL1XR1 U2SURP MTG2 SETD2 ZNF354B CRISPLD2 MAX VIPAS39 TCF7L2 CYLD GSDMB GALNTL5 OR1C1 AGAP6 S1PR3 CCR4 NCOR1 MTNR1A OR2A12 ITGBL1 VIPR1 CPSF6 PPP2R3B BPIFA1 MYADM RGR OTX1 IGSF21 ASXL2 PTPN2 BMPR2 CBLN4 PNKP SPPL2C CDC23 SLC22A11 SSTR5 PCDHA9 ATG14 FBXW7 DIS3 KLHDC8A

Column: elife-59629-supp30.xlsx-CG_SOr2-CG_SSIr2-in_both_lists
Genes (472): ANKS3 CCDC116 FEM1A GSDME B3GALT1 GAA OR2W3 SETD2 PTPN11 KDM6A SLC2A1 VHL EHD4 PRKCI BCOR CDH1 ANKRD33 GP5 SLCO4A1 MYADM FOXL2 BDKRB2 TSC1 FZD2 MMP14 PTEN MYD88 FOXD4 ACVR2A NLRC3 FAAP100 AKT1 OR10H2 STC2 MCMDC2 KRT85 FUT1 CETP DHCR7 JAK2 CIAO3 MSN MED12 FOXG1 GPR26 OPRL1 TBL1XR1 CYP4F2 OR1F1 HAPLN4 C5AR2 LMAN1 FOXP2 OR5B2 GFPT2 S1PR3 MFAP3L TBX10 BPIFA1 SLC41A1 H3-3A RTN4RL1 BMPR2 CHRM4 TP53 IFT57 DAGLB PRSS38 FGFR3 IWS1 CCR4 FUS LRRC14B GJA3 PTX4 RBPJ WDR18 B2M KCNJ5 CTCF WNT9B ENTPD2 NXN PIK3CA OR10G8 KRAS MOS RPS6KL1 CTNND1 BIRC3 MAPK13 LRRTM2 OR2A2 SOX1 OR4D1 OR2Y1 CRISPLD2 OR10G7 SARDH EIF2AK1 CYP27A1 EGFR CSNK2A1 ZNF517 BARHL2 HOXD10 SERPINA5 ARHGEF16 FBXW7 CRHR2 HLA-A GATA2 GRPR AMER1 SLC2A8 ZNF71 RSPH14 LRRC52 FAM222B MTG2 SLC18A3 PACSIN2 SOX9 ARID5A ITGA11 ZNF319 TMEM266 UPF3A SLC46A2 SKOR2 FBXO7 LCOR HOXB3 OR6C65 BCO1 YES1 SLC12A7 SLC9A3 ADRA1B SLC5A2 SLC24A3 CALB2 PPP6C TRIM50 SLC45A1 MAN1A2 TCF7L2 GNAS NRROS PNCK PPP2R1A HSD3B1 UBC FOXI1 CDKN1B ZNF276 EZH2 TBC1D24 TGFBR2 CES5A SSTR5 MSH6 AP1B1 BTBD17 RASA1 TNK1 NRAS PCDHA9 MDM2 AP1M1 LIN54 EP300 CDC7 GJA8 KCNC1 BIN1 TAS2R1 PCDHGA3 RGR FAS PRF1 NSUN6 KCNK1 CNKSR3 SUZ12 MYCN ERBB2 LRRC8A MSH2 TRIB2 MATR3 KRT82 NFE2L2 ACKR3 EGR4 NFE2L1 GPR31 LRRD1 PSEN2 CCDC66 SRSF2 ERBB3 HS3ST3A1 U2AF1 NGFR NPTX2 P2RY2 NPIPB13 VSIG1 RIT1 TBP MLH1 NCK2 PCDHGA9 SLC20A2 ENPP7 ASXL1 MAP2K4 IL12RB1 RAC1 NOVA1 KMT2D KIT STK11 PROM2 ZNF629 CDK8 OR1C1 CYLD CTNNB1 CACNG2 OR2B11 LHFPL3 AQP7 TBXA2R EHD1 BPI OR8B12 GPR152 SPNS3 SMAD4 PLBD2 HNRNPR SLITRK1 PCDHGB1 SMARCD2 OR4C3 STAG2 OR9A4 GLT6D1 PRB3 DUSP16 DHRS2 ARID1A USP45 MAML2 CRMP1 ZNF135 HSPA2 SLC16A3 SMARCB1 SLC22A11 CLCN7 KEAP1 SYT7 SLC25A6 ATM KLHL23 PCDHGA12 ACTA1 ING1 YLPM1 CYP4F11 TFAP2D EME2 EXT1 TMEM79 KCNN2 CHST4 AXIN1 ZNF750 HLA-B BAP1 HOXD3 CDKN2A EHD3 LMX1B TMEM214 PCDHA11 EEF1D SLC35F3 TREML2 TSC22D2 RPN2 KRTAP27-1 PIK3R1 RUNX2 SLC1A7 PRAMEF2 SLC7A10 ZNF224 SLC34A2 EIF1AX TCF12 GSDMB SLC45A4 OR11G2 CBX6 MSL2 PRLHR ITPRIP OTX2 PPM1D VIPR1 SPPL2C ALPL CEP83 TBR1 PRL PPP2R3B BTN3A1 MESP2 GJB4 APC NF1 NMUR2 GP1BA OR4X2 CX3CR1 ZBTB26 PNKP ABHD17A CDKN1A SLC26A6 BRD7 ZNF813 FLT3 SPATA20 PRKACG HCRTR1 ATRX GABRD PUF60 RBM10 ADGRG3 LUC7L2 NEUROD6 CDCP2 IRF2BPL MGA ZNF730 PGC SLC6A20 OR5M10 OR6M1 NF2 CCNJL CPN2 KCNK3 MRGPRX1 KRT15 SNX8 SLC8A3 SMAD2 HRAS TBX19 KCNG4 MTNR1A SENP6 OR2T4 KMT2C PRR5 IDH2 MAX OTX1 OR5AK2 CACNB1 RNF43 PTCH1 YTHDF3 PHF6 TRPV4 KCNJ11 ANGPTL2 FCN2 TRDN SPRED1 ZBTB18 PNISR KCNN4 SF3B1 HID1 CDC73 PDE6B SPMIP7 PRR5-ARHGAP8 SIX6 AMIGO3 PIK3R3 OR10H1 CHEK2 OR2A5 DMRT3 CBLN4 OR2C1 TGIF2LX HOXA11 LHFPL5 OR1G1 ZNRF4 IRF3 RHOA OR2T34 MLLT3 PRKAR1B RBM4 FH CRP ENG IRGQ TACR1 SERPINA4 ZRSR2 MANEA ABCG8 YAP1 THBD RNF6 RAD50 TET2 OR2A12 SEC14L4 KCNQ1 DLL1 MEN1 GIGYF2 KRTAP5-4 MROH5 BRAF SPOP ZNF14 CCR7 PBRM1 SLC47A1 NTNG2 TRIM22 KLHDC8A MTMR2 ASMTL ZNF92 ZC3H13 TSSK6 ARID2 TGFBR1 GRM6 SLC6A18 NPEPPS LUZP4 CHRNG FURIN WT1 RB1 IGSF21 CASP8 QSOX1 TMEM130 GPR108 CHST12 OR5AU1 MAP2K1 IDH1 ZNF503
